Paper: PMC12710909
Gene lists read by software from the paper's tables and supplementary files (Rummagene). Names were converted to human gene symbols, whatever the organism studied; row order is not kept.

Column: KHVI_A_2599622_SM5133.docx-1-marker; KHVI_A_2599622_SM5133.docx-2-marker; KHVI_A_2599622_SM5133.docx-3-marker
Genes (18): B3GAT1 CD38 CTLA4 IL10 CXCR3 SDC1 CD28 KLRB1 CCR7 TOX CCR6 CD274 IL7R ICOS HNF1A CD80 CD27 CXCR5
